Paper: PMC12862560
Source: Rummagene, which extracts columns of genes from supplementary tables. Genes are given as human symbols even where the study used another organism, and not in the table's order.

Column: ALL-81-413-s002.docx-1-Mediator_Name
Genes (21): CCL13, CCL17, CCL19, CD14, CRP, IL10, IL13, IL17A, IL18, IL22, IL4, IL5, IL6, IL7, IL9, MMP3, MMP9, TIMP1, TIMP4, TSLP, VEGFA
